Paper: PMC5622463
Gene lists read by software from the paper's tables and supplementary files (Rummagene). Names were converted to human gene symbols, whatever the organism studied; row order is not kept.

Column: 41065_2017_Article_48.nxml--Gene
Caption: 2. The 20 genes with the most significantly different expressions are listed in Table **4**  The top 10 up-regulated and down-regulated differentially expressed genes in white coat color vs. black coat colorMHCB3CALCBCPSF4LLOC100057688UNKNOWLOC100054146FOSBCACNB4CHODLCPNE6LOC100629895C1QTNF6NALCNLOC100061216HBBOTOR
Genes (10): CPNE6 CACNB4 OTOR C1QTNF6 NALCN FOSB CHODL CPSF4L CALCB HBB
